Paper: PMC8927484
Gene lists read by software from the paper's tables and supplementary files (Rummagene). Names were converted to human gene symbols, whatever the organism studied; row order is not kept.

Column: 41420_2022_Article_927.nxml--Kinase
Caption: but they are also involved in inflammatory diseases, infectious diseases, and cardiovascular diseases (Table **2**)  The Tec family kinases functions and regulationTECBTKBtk plays a role in Toll-like receptor signaling and NLRP3 inflammasome activation.BTK promotes NLRP3 inflammasome activation.BMXBmx regulates VEGFR2 expression and VEGF-induced angiogenesis, and Bmx is also a downstream effector of VEGFR2. It is involved in ischemia-induced arteriogenesis and angiogenesis. Bmx is also involved in cell adhesion, migration and survival in TNF-induced angiogenesis.Bmx is involved in the mechanism of NO-induced PKC-ε signaling and VEGF-dependent lymphangiogenesis signaling.ITKTXK
Genes (5): BMX, BTK, ITK, TEC, TXK
